Paper: PMC9657918
Source: Rummagene, which extracts columns of genes from supplementary tables. Genes are given as human symbols even where the study used another organism, and not in the table's order.

Column: cancers-14-05244.nxml--Therapeutic_RNA_Target
Caption: a remarkable reduction in proliferative activity [176]. All the presented studies are summarized in **Table 6**  Nanocarriers for therapeutic RNAs target delivery in brain tumorsVEGFFTH1CD13 receptorsBcl-2VEGFc-MycGalectin-1 EGFRGalectin-1CD37Golgi phosphoprotein 3 (GOLPH3)STAT3GPX4MRP-1
Genes (8): CD37, BCL2, GPX4, MYC, STAT3, VEGFA, CD9, FTH1
